Source: Rummagene, which extracts columns of genes from supplementary tables. Genes are given as human symbols even where the study used another organism, and not in the table's order.

Genes (36): AASS, ABCC4, AGFG1, ALG8, ANKRD12, BID, BMS1, CASK, CCL11, CPA3, DPAGT1, FGFR2, GGA3, HLF, HMBS, LGALS8, LRIG1, MAP4, MAPK14, MARK1, MECOM, MS4A1, NPHP4, PELI2, PPFIBP2, PSMC2, PTPN18, RAB11A, RAB6A, RPLP0, SPAST, TIA1, TMEM126B, YPEL5, ZNF189, ZNF552
Column: pone.0082241.s001.xls-signatures-50-gene
Caption: **Table S1**  List of genes involved in previously published gene sets.(XLS)  Click here for additional data file

Genes (59): ABCC10, ANGEL2, ATP1B1, ATP5ME, ATP6V0A1, BICRAL, BLVRA, BTF3, CBLB, CBX3, CCDC59, CCDC90B, CLPX, CTSH, CYB5A, CYCS, DBT, DDX17, DEK, DENR, DNAJC21, EZH1, FBXO38, FCF1, GNS, H3-3A, HIGD1A, HMGB2, HNRNPA2B1, HNRNPK, HSPD1, IDS, LARP1, LSM5, MCM4, MED13L, MRPL3, MTIF2, N4BP2L2, NBN, NBPF15, NDUFAB1, NFIB, NUP153, NUSAP1, OLA1, PCLAF, PLOD2, PSMA4, RGL1, SFTPB, SIDT2, SNRPA1, SNRPG, TBCA, TUBA1B, UBE2J1, YPEL5, ZMYM2
Column: pone.0082241.s001.xls-signatures-59-gene
Caption: **Table S1**  List of genes involved in previously published gene sets.(XLS)  Click here for additional data file

Genes (6): CALB1, CCL19, GSTA1, IFI44, MMP7, SLC1A7
Column: pone.0082241.s001.xls-signatures-6-gene
Caption: **Table S1**  List of genes involved in previously published gene sets.(XLS)  Click here for additional data file

Paper: PMC3867325
